Paper: PMC12469310
Source: Rummagene, which extracts columns of genes from supplementary tables. Genes are given as human symbols even where the study used another organism, and not in the table's order.

Column: genes-16-01037.nxml-Table_1-Protein_Receptor
Genes (7): ALB, BCL2, CASP3, IL1B, IL6, PARP1, TP53
